Paper: PMC6239172
Gene lists read by software from the paper's tables and supplementary files (Rummagene). Names were converted to human gene symbols, whatever the organism studied; row order is not kept.

Column: supp_068239.118_Supplemental_Table_S4.xlsx-Sheet1-Unnamed_5
Caption: Supplemental Material
Genes (9): C12orf57 C2 C3 C4A C5 C6 C7 C9 SUPT20H
